Gene lists read by software from the paper's tables and supplementary files (Rummagene). Names were converted to human gene symbols, whatever the organism studied; row order is not kept.

Genes (9): SOCS3, PIK3R3, PKM, AKT1, MKNK1, PRKX, PRKAB2, PRKAA2, SOS1
Column: 41598_2022_Article_10127.nxml--Gene
Caption: To examine the function of miR-1227-**3**  Predicted target genes of miR-1227-3pmiR-1227-3pAKT1PIK3R3MKNK1SOS1PRKAA2SOCS3PRKXPKM2

Genes (8): AKT1, MKNK1, PRKAA2, PRKX, PKM, SOCS3, PIK3R3, SOS1
Column: 41598_2022_Article_10127.nxml--miRNA
Caption: To examine the function of miR-1227-**3**  Predicted target genes of miR-1227-3pmiR-1227-3pAKT1PIK3R3MKNK1SOS1PRKAA2SOCS3PRKXPKM2

Paper: PMC9013361
